Paper: PMC4936407
Source: Rummagene, which extracts columns of genes from supplementary tables. Genes are given as human symbols even where the study used another organism, and not in the table's order.

Column: v1.xml-Table_1-mRNA
Genes (5): GRIN1, GAPDH, FAAH, HPRT1, GRIN2B
